Paper: PMC2566523
Gene lists read by software from the paper's tables and supplementary files (Rummagene). Names were converted to human gene symbols, whatever the organism studied; row order is not kept.

Column: v2.xml-Table_1-Primary_gene_HGNC_symbol; v2.xml-Table_4-Primary_gene_HGNC_symbol
Genes (12): ATP2C2, CACNA1E, CACNB2, CLIC5, KCNB2, KCNE2, KCNK12, KCNK2, KCNQ3, KCNS3, SCN5A, SCN9A
